Paper: PMC9634726
Source: Rummagene, which extracts columns of genes from supplementary tables. Genes are given as human symbols even where the study used another organism, and not in the table's order.

Column: Table2.XLS-Intersect_UP_DEG-CFH
Caption: Click here for additional data file
Genes (285): ABTB3, ACE2, ACTC1, ADAM12, ADAMTS16, ADAMTS2, ADAMTS20, ADAMTSL1, ADAMTSL2, ADGRV1, AKNAD1, ALX4, ANKRD1, ARG2, ARHGAP36, ARSG, ATP1A4, AZIN2, B3GALT5, B4GALNT3, BEX2, BGN, BLID, BTNL8, C1orf105, C2, CALML6, CAPN6, CCDC39, CCDC62, CCDC8, CCDC80, CCSER1, CDH11, CDH2, CDH4, CDIN1, CDK15, CDKL4, CDKN1A, CEACAM16, CHODL, CHRDL1, CHRNA1, CHRND, CHRNE, CHRNG, CHST9, CLSTN2, CNTN3, COL11A1, COL19A1, COL1A1, COL21A1, COL24A1, COL25A1, COL28A1, COL3A1, COL5A1, COL6A6, CP, CPS1, CRHR2, CSMD1, CSMD3, CSRNP3, CUX2, CXADR, CYP26B1, CYS1, DACT1, DAPK1, DCLK1, DDAH1, DGKB, DKK2, DLEU7, DLK1, DNAH10, DNAH11, DNAH3, DPP6, DRP2, DTL, EDA2R, EDIL3, EFNA5, ELAVL2, EMX2, EN1, ENC1, ERBB3, FAM169A, FAM184B, FAM20A, FASN, FAT1, FCGBP, FER1L6, FST, GADD45A, GALNT17, GALNT8, GALNTL6, GDF11, GPC3, GPC6, GPM6B, GRAMD1B, GRB14, GREB1L, HASPIN, HCN1, HPGD, HSF2BP, IGSF3, ILDR2, INHBE, INS-IGF2, IQCN, IRF6, ITGB8, ITGBL1, KCNH8, KCNJ16, KCNJ3, KCNK2, KCTD16, KIAA1549L, KIF15, KIF24, KIF4B, KLF5, KLHL3, KLHL4, KRT80, LANCL3, LMO7, LRP1B, LRRC4C, LRRTM3, LRTM1, MAP3K7CL, MAPK4, MATN2, MED12L, MEST, MICALL2, MINAR1, MNMIP1, MS4A8, MUSK, MYH15, MYH3, MYH6, MYH8, MYL4, MYL5, MYO3B, MYO7B, NAP1L2, NAP1L3, NCAM1, NCS1, NGFR, NLGN4X, NOG, NPNT, NRXN2, NUP210L, NWD1, ONECUT2, OSTN, PAX7, PCDH7, PCDHB11, PCDHB12, PCDHB14, PCDHGA7, PCLO, PDE11A, PDE5A, PEG10, PEG3, PEX5L, PKHD1, PKP2, PLA1A, PLA2G4E, PLCE1, PLEKHA7, PLXNB1, PLXNB3, PNMA8A, PNPLA3, POLQ, POSTN, PPM1E, PREPL, PRKCZ, PROM1, PRX, PTCHD1, PTCHD4, PTPRD, PXDNL, RADX, RCBTB1, RELN, RGS17, RGS6, RIMS4, RIN1, RPS6KA6, SACK1H, SATB2, SCD, SCG2, SCN5A, SEC14L5, SEMA3A, SERPINB12, SESN3, SHC3, SHROOM3, SKOR1, SLC14A2, SLC16A10, SLC24A2, SLC25A17, SLC25A2, SLC27A6, SLC2A1, SLC44A5, SLC4A3, SMAD9, SNX7, SOX11, SPATA18, SPX, SSC5D, ST20-MTHFS, ST6GALNAC5, ST8SIA2, STK32A, STYXL1, SYT14, TAS1R3, TCF23, TDO2, TDRD1, TENM1, TENM2, TENM4, TGFB3, THBS4, THRSP, THSD7A, TIMP1, TLCD5, TMC1, TMEFF2, TMEM119, TMEM200A, TMEM63C, TMT1B, TNC, TNNT2, TRAM1L1, TRIM73, TRIM9, TRO, TRPM3, TSTD1, TYRP1, UQCRHL, USH2A, USP6, VWA3B, VWA5A, ZDHHC22, ZNF117, ZNF385C, ZNF559-ZNF177, ZNF711

Column: Table2.XLS-Intersect_DOWN_DEG-PLEKHB1
Caption: Click here for additional data file
Genes (87): ACOX2, APLN, APOB, AQP9, ATF3, ATF4, ATP2B2, BDNF, BHMT2, BNC2, CDNF, CFAP46, CIMIP2B, CITED4, CKMT2, CLIC6, DAAM2, DMGDH, EIF4EBP3, FAM186B, FAM240C, FBXO6, FCGR3B, FGF11, FHOD1, GAS2L2, GPR157, H2BC8, H3C6, H4C4, HBA1, HBA2, HSPA4L, HTR2A, IDI2, IMPA2, INPP5J, IRX3, IRX6, KCNA5, KLHL34, LBP, LPL, LRRC20, LRRC52, MAFF, MCMDC2, MOGAT1, MT1E, MT1X, MT2A, MYH14, NINJ2, NPTX2, NR4A3, OR51E1, PDLIM2, PERM1, PKP1, PLA2G7, POMC, PPARGC1A, PPBP, PPP1R27, PRKAG2, PSTPIP2, PTPRR, PWWP2B, RHOD, RPH3AL, S100A8, S100A9, SCGB1D2, SERPINA5, SLC16A3, SLC26A9, SLC38A1, SLC38A3, SLPI, SNAI3, STC1, STIMATE, TFCP2L1, THNSL1, TOGARAM2, TUBB1, UCHL1
